Paper: PMC12661629
Source: Rummagene, which extracts columns of genes from supplementary tables. Genes are given as human symbols even where the study used another organism, and not in the table's order.

Column: MDS-40-2469-s001.xlsx-Supplementary_Table_1-Unnamed_5
Genes (22): ALOX12, CHD3, COL6A3, CRTC2, DPP6, FAM13B, FGFR2, GP5, MAP3K1, MAP7D3, MYO15B, NRK, PHIP, POLG, PPP4R3C, SCGN, SHROOM2, SMARCA4, SMC3, TRIM37, TTN, ZNF462

Column: MDS-40-2469-s001.xlsx-Supplementary_Table_2-Unnamed_5
Genes (6): ALOX12, CHD3, CRTC2, FAM13B, MYO15B, PPP4R3C

Column: MDS-40-2469-s001.xlsx-Supplementary_Table_3-Unnamed_11
Genes (471): ABCB1, ABCC3, ABCC4, ABR, ACAP2, ACSF3, ACTN2, ACTR3C, ADAM10, ADAMTS18, ADAMTS3, ADAP1, ADARB2, ADGRA1, AFDN, AGMO, AGO2, ALDH1A3, ALOXE3, ALS2, AMBRA1, ANK2, ANKRD33B, ANO3, ANO9, ANXA10, AP2A2, AQP12A, ARHGAP10, ARHGAP26, ARHGAP39, ARHGEF1, ARHGEF10, ARHGEF10L, ARHGEF18, ASMT, ATP6V1B2, ATP8A2, ATP9B, AVPI1, B4GALNT4, BAD, BANK1, BDH1, BMPR2, BOP1, BRD1, BRSK2, BSND, C10orf67, CABLES1, CACNA1B, CACNA1C, CACNB2, CACNG3, CAMK1D, CAMSAP3, CANT1, CCDC63, CCSER1, CDH12, CDH18, CDH4, CDK12, CEL, CELF4, CEP72, CFAP299, CFAP46, CFAP99, CHAT, CHFR, CLCN5, CLPTM1L, CNST, CNTNAP3B, CNTNAP5, CNTRL, COL23A1, COL4A1, CPA2, CPQ, CRACR2A, CREB5, CRLF2, CROCC2, CSF2RA, CSGALNACT1, CSMD1, CSMD3, CSNK1A1, CSNK1E, CSNK1G2, CTBP1, CTCF, CTDP1, CTNND2, CTU2, CUL4A, D2HGDH, DAB1, DACH1, DACT2, DAPK2, DAW1, DCC, DCDC2C, DCLK2, DEGS2, DENND1A, DHRS12, DHRSX, DIAPH2, DIP2B, DIP2C, DISP3, DLGAP2, DMAC2, DMD, DNAAF5, DNAH10, DNAH14, DNAH17, DNAJC13, DNAJC25, DOC2B, DOCK4, DOCK5, DOCK8, DPP10, DPP6, DRC2, DSCAM, DSCAML1, DTX2, DYNC2I2, EAF2, EBF1, EBF3, EEFSEC, EGFR, EHHADH, EHMT1, EIF3CL, EIPR1, EML1, EPDR1, EPHB2, ERC1, ERICH1, ESRRG, ETNPPL, ETS1, EVA1C, EXD3, EXOC2, EXOC3L4, EXPH5, EYS, EZR, F13A1, FAM149B1, FAM20C, FAM86B2, FBLIM1, FCER2, FCHO2, FGF10, FGFRL1, FMN2, FOXK1, FOXK2, FRMD5, FRMPD4, FSTL5, GALNS, GALNT17, GALNT9, GEMIN4, GET1, GFPT2, GLDC, GLOD4, GMDS, GMEB2, GNE, GOLGA3, GPC5, GPC6, GPR157, GPR176, GRAMD4, GRIK2, GRIP1, GRTP1, GTF2IRD2, GZMM, HDAC4, HEATR4, HEATR6, HERC4, HLA-DRB1, HLA-DRB5, HMGB3, HMOX1, HS6ST2, HTT, IFT88, IGSF9B, IL1RAPL1, IL33, IL36R, IL3RA, ILF3, INPP5A, INPP5D, INTS1, IRF4, IRS2, ITGA9, ITGB2, ITGB5, ITSN1, JAKMIP3, JARID2, JPH2, KALRN, KANK1, KCNG2, KCNK15, KIAA0232, KIF1A, KLK14, KLK7, KREMEN1, KSR2, LARP4, LENG8, LETM1, LHPP, LINGO2, LMF1, LPA, LRFN2, LRPAP1, LRRC37A2, LTBP2, LYPD8, MAD1L1, MAGEC1, MAGI2, MAP3K15, MAP7D2, MAPKAP1, MARCHF1, MBP, MCEE, MCF2L, MED16, MGAM2, MGMT, MIMS1, MKLN1, MLPH, MOV10L1, MPHOSPH9, MPPED1, MROH1, MROH5, MRPS27, MSLN, MTERF3, MTG1, MUC12, MUC17, MUC2, MUC20, MUC5B, MYO1F, MYO7A, MYOM2, MYT1L, NAALADL2, NBPF1, NBPF14, NBPF20, NDOR1, NEDD4L, NELL2, NFATC1, NFATC3, NFU1, NHERF2, NHSL1, NINJ2, NLRP7, NPIPB12, NPIPB3, NPIPB9, NSMF, NTM, NUP93, NXN, OBSCN, OPCML, OR51B5, OR9Q1, OTULIN, PADI4, PAK2, PARD3B, PBX3, PCBP3, PCDH9, PCGF3, PCMT1, PCNX1, PDE1C, PDGFA, PEX5, PFKFB3, PHACTR3, PHKA2, PHLDB2, PHRF1, PIEZO1, PJA2, PKP3, POLG, POLR1C, POU6F1, POU6F2, PPARA, PPP2R3B, PPP6R2, PRDM15, PRDM16, PRDM9, PRKCZ, PRKN, PROZ, PRUNE2, PTPRD, PTPRH, PTPRN2, PTPRT, PUF60, PWWP2B, RAB11FIP3, RASA3, RBFOX1, RERE, RGS10, RHBDL3, RIMBP2, RPH3AL, RPTOR, RSPH1, SASH1, SBNO2, SCD5, SCRG1, SDK1, SEMA5A, SENP7, SETBP1, SEZ6L, SGTA, SH3KBP1, SHC2, SHOX, SIGIRR, SIRPB1, SKI, SLC12A7, SLC16A9, SLC20A2, SLC27A5, SLC28A1, SLC2A12, SLC39A8, SLC44A5, SLC6A3, SMOC2, SMURF1, SMYD3, SNPH, SNTG2, SNX29, SOBP, SOD2, SORCS2, SOX5, SPAG9, SPEF2, SPON1, SPPL2B, SSC4D, SSH2, STK32B, STON1-GTF2A1L, SYCE3, TACR3, TAFA5, TASOR2, TBC1D22A, TBC1D9, TBCEL-TECTA, TBXAS1, TCERG1L, TCF3, TCF7L1, TEKT5, TENT2, TEX13D, THADA, THAP4, TLCD5, TMEM120B, TMEM132B, TMEM132D, TMEM255B, TMIGD3, TMPRSS6, TNFRSF8, TPO, TPST1, TRAF6, TRANK1, TRIM5, TRIO, TRPM2, TRPM4, TSHR, TTC34, TTLL5, TTLL7, TUBGCP3, TYMS, TYW3, UBAC2, UBAP2, UBE2U, UBLCP1, ULK1, UMODL1, UNC13C, UNKL, UPK3B, VIPR2, VPS13C, VPS53, WDR33, WDR64, WRAP73, XXYLT1, ZBTB45, ZFAND2A, ZFPM1, ZFPM2, ZFYVE28, ZNF124, ZNF385D, ZNF480, ZNF483, ZNF519, ZNF584, ZNF717, ZNF827, ZSCAN5A, ZZEF1
